Gene lists read by software from the paper's tables and supplementary files (Rummagene). Names were converted to human gene symbols, whatever the organism studied; row order is not kept.

Genes (96): SHC1 DUSP26 TIAM2 MAPK10 CDC42 TAOK2 MAP3K5 DUSP6 DUSP7 NF1 RAC1 ATP7A TRAF2 PRRT2 DUSP14 MAP4K4 CREB1 DAXX DUSP16 HRAS KSR1 TSC1 MAP3K8 DUSP3 DUSP9 DUSP18 HNF4A ATF2 MKNK1 SOS2 ATF1 MAPKAPK2 DDIT3 DUSP4 BCL2L11 DUSP21 MAPK11 WNK1 TRAF6 CRK XYLT2 IRAK1 MAP3K4 STAT1 MAPK8IP1 MAPKAPK3 MAP3K2 MAPK1 MYC GCK MAP4K1 PTK2 SH3RF1 MAP2K1 MAP3K11 DUSP23 NR4A1 MAPK8 MAP3K1 RAF1 SPAG9 MAP2K5 MAP2K3 STAT2 MAP3K6 MAP3K10 MAP2K6 KRAS SOAT1 OSM MAP3K3 MAP2K2 DUSP19 BAD PAK5 MKNK2 DUSP1 JUN PAX6 MAP2K4 MAPK7 DUSP13B DUSP15 GRB2 ELK1 TSC2 ARAF MAPK3 BRAF MAPK8IP2 MAPK9 SIK1 GHRH FOS DUSP10 BCL2
Column: 42003_2020_1552_MOESM4_ESM.xlsx-MAPK_Pathway_Genes-protein
Caption: pathway database27, we first identified a list of all genes encoding members of the ERK**1**  Supplementary Data 1

Genes (136): DUSP4 ATF2 MAP3K3 MAPK3 DAXX SPAG9 TSC1 LAMTOR2 TIAM2 TSC2 MYC WNK1 MAP4K1 DUSP19 PTPN11 DUSP3 CRK DUSP5 GRB2 MAPK1 IRAK1 MAP2K7 BAD NF1 MAP2K2 MAPK7 PLA2G4A DUSP7 RPS6KA5 NOX1 MKNK2 DUSP16 MAPKAP1 OSM MAPKAPK2 SH3RF1 PRKCA BCL2 TAOK1 DUSP9 MAPK8IP3 TRAF6 SHC1 DUSP10 SOS1 RASA1 MEF2A DUSP18 CREB1 PPP1CA DUSP23 ELK4 ARRB2 MAP2K6 PTK2 HSF1 PAK1 PXN BCL2L11 DUSP29 MAPK13 RASGRF1 MAPK10 PAK5 TAOK2 MAP3K11 MAP3K5 TP53 PRKACA RPS6KA3 ELK1 NFKB1 LAMTOR3 DUSP14 MKNK1 DUSP2 PAX6 STAT1 KSR1 DDIT3 MAP3K2 MAP2K4 NR4A1 MAP3K8 TRAF2 MAP2K3 RAF1 RAP1GAP ATF1 RAC1 MAPK8IP1 ARRB1 RASGRF2 DUSP6 DUSP15 MAP3K6 JUND DUSP26 BCAR1 SOS2 MAPK9 MAP3K4 MAP2K1 DUSP1 MAP3K10 DUSP21 MAP3K7 TCF7 TIAM1 DUSP22 STAT2 NRAS MAP2K5 DUSP8 MAPK14 RPS6KA2 ARAF JUN MAP4K4 YWHAB HRAS MAP4K2 MAPK11 MAP4K3 FOXO3 CDC42SE1 RAP1GAP2 MAP3K1 MAPK8 BRAF FOS KRAS FLNA MAPKAPK3 MAPK12 MAPK8IP2
Column: 42003_2020_1552_MOESM4_ESM.xlsx-MAPK_Pathway_Genes-Gene; 42003_2020_1552_MOESM6_ESM.xlsx-CNA_Alterations-HugoSymbol
Caption: pathway database27, we first identified a list of all genes encoding members of the ERK**1**  Supplementary Data 1

Genes (93): MAP2K6 OSM MAP3K10 CREB1 MAPKAPK2 MAPK8IP2 GRB2 MYC CRK DUSP3 ARAF KSR1 XYLT2 DUSP18 NF1 DUSP13B PAK5 MAP4K4 DUSP16 MAP3K11 MAP2K1 DUSP10 HNF4A SH3RF1 BAD STAT2 TRAF6 TAOK2 SIK1 SPAG9 PRRT2 MAPK3 MAPK9 MAPK8IP1 MAPK8 NR4A1 ATF1 IRAK1 PTK2 SOS2 GCK DUSP21 BRAF MAP2K4 MAPK1 DUSP23 MAPK11 FOS RAC1 MAP2K2 MAP3K3 MAPK7 DUSP15 MAP2K5 BCL2L11 PAX6 TIAM2 DAXX CDC42 DUSP1 MAP3K4 MAP3K2 DUSP14 SHC1 MAP3K5 MAP3K8 MAPK10 RAF1 MAP3K6 DUSP26 ELK1 DDIT3 ATF2 TSC2 MAP2K3 MAP4K1 MAPKAPK3 DUSP9 TSC1 MAP3K1 ATP7A WNK1 KRAS DUSP7 TRAF2 MKNK2 DUSP4 DUSP19 GHRH HRAS DUSP6 BCL2 SOAT1
Column: 42003_2020_1552_MOESM4_ESM.xlsx-Specific_MAPK_Gene_Mutations-protein
Caption: pathway database27, we first identified a list of all genes encoding members of the ERK**1**  Supplementary Data 1

Genes (135): DUSP10 PTK2 PAX6 RPS6KA2 SOS2 BCL2 MAP2K3 DUSP15 RPS6KA5 MAPK1 SOS1 MAP4K4 RASGRF2 MEF2A MAPK8IP2 ELK4 RAF1 MAP3K11 PPP1CA ARRB1 MAP3K7 LAMTOR2 MAPKAPK3 TIAM2 TRAF6 MKNK1 BRAF DUSP26 MAP2K6 OSM ARRB2 MAP3K6 MAP3K1 TSC2 DDIT3 DUSP23 WNK1 DUSP8 BAD MAPK8IP3 CDC42SE1 BCAR1 MAP2K2 MAP3K8 MAP3K2 PLA2G4A NFKB1 SHC1 RAP1GAP2 STAT2 STAT1 MAP3K4 TIAM1 FLNA KRAS MAP2K5 RASGRF1 NOX1 MAP3K3 KSR1 YWHAB DAXX MAP4K3 DUSP19 SH3RF1 TAOK1 DUSP21 ATF2 PTPN11 ARAF DUSP2 DUSP3 MAPK12 MAP4K1 RASA1 DUSP4 BCL2L11 MAPK8IP1 MAPKAPK2 DUSP16 DUSP1 PAK1 DUSP14 RPS6KA3 TRAF2 MYC MAP2K7 TCF7 SPAG9 ELK1 NRAS MAPK3 PRKACA DUSP6 DUSP18 HSF1 DUSP29 IRAK1 TSC1 ATF1 FOXO3 JUN MAPK7 MAPK10 DUSP9 TAOK2 MAPK11 NR4A1 DUSP22 MAPK14 PRKCA MAP2K1 LAMTOR3 MAPK8 RAP1GAP PAK5 CRK MAP3K10 MAPK13 RAC1 FOS HRAS MAPKAP1 DUSP7 MKNK2 CREB1 MAP3K5 GRB2 MAP4K2 MAP2K4 NF1 DUSP5 MAPK9 JUND PXN
Column: 42003_2020_1552_MOESM4_ESM.xlsx-Specific_MAPK_Gene_Mutations-Gene
Caption: pathway database27, we first identified a list of all genes encoding members of the ERK**1**  Supplementary Data 1

Genes (75): PTK2 MAP2K7 DUSP6 MAPK12 ARRB1 RAC1 SOS1 CRK HSF1 MKNK2 MAP3K4 DUSP8 TRAF2 CREB1 MAP4K2 MAPK14 PXN KRAS MAP2K3 MAPK3 LAMTOR2 STAT2 TSC1 MAP3K7 DUSP4 MAP3K5 RPS6KA3 PPP1CA TAOK2 MAP2K5 BRAF MYC TP53 DUSP1 TRAF6 BCL2 NFKB1 MAPK1 DUSP16 MAP2K1 CDC42SE1 PRKACA GRB2 WNK1 HRAS TSC2 RAF1 MAPKAP1 NF1 MAP3K11 SPAG9 DUSP10 MAP3K2 OSM PRKCA DAXX DUSP22 PAK1 DDIT3 BCAR1 DUSP3 BAD MAP2K2 JUND DUSP5 MAP3K3 NRAS PTPN11 FOS LAMTOR3 DUSP19 JUN NR4A1 ATF1 SHC1
Column: 42003_2020_1552_MOESM7_ESM.xlsx-CRISPR_Drug_Sensitive_Assoc-HugoSymbol; 42003_2020_1552_MOESM7_ESM.xlsx-CRISPR_Gene_Drug_Response-HugoSymbol
Caption: positive correlation between CRISPR-derived gene dependency scores and self-mRNA levels (Fig. 5b; Supplementary File **4**)  Supplementary Data 4

Genes (20): NRAS BCL2 CRK PPP1CA SHC1 RPS6KA3 DUSP22 MAP4K2 SOS1 DUSP3 DUSP4 MAP2K2 DAXX MAPK1 MAP2K1 DUSP16 TSC2 MYC BRAF TSC1
Column: 42003_2020_1552_MOESM7_ESM.xlsx-CRISPR_Drug_Sensitive_Genes-HugoSymbol
Caption: positive correlation between CRISPR-derived gene dependency scores and self-mRNA levels (Fig. 5b; Supplementary File **4**)  Supplementary Data 4

Genes (17): HSF1 FOS OSM SPAG9 CDC42SE1 PXN GRB2 DUSP8 STAT2 MAP3K5 TAOK2 PTPN11 TRAF6 MAPKAP1 DUSP19 MAP3K3 MAP2K3
Column: 42003_2020_1552_MOESM7_ESM.xlsx-CRISPR_Drug_Resistance_Genes-HugoSymbol
Caption: positive correlation between CRISPR-derived gene dependency scores and self-mRNA levels (Fig. 5b; Supplementary File **4**)  Supplementary Data 4

Genes (129): MAPKAPK2 PPP1CA MAP2K2 MAP2K7 GRB2 MAPK8IP1 RASGRF2 DUSP9 PTPN11 YWHAB MYC NRAS MAP3K11 TAOK2 MAPK10 MAPK14 SH3RF1 MAP3K10 MAPKAPK3 CRK DUSP1 MAPK13 SHC1 DUSP14 KRAS ELK1 TIAM1 DUSP22 MAPK9 PAK1 CREB1 MAP3K6 MAP4K3 MAPK7 MAP2K6 MAP3K3 FOS DDIT3 JUND TAOK1 NOX1 PTK2 RPS6KA2 MAPK1 RAC1 DUSP2 STAT1 MAP3K5 RPS6KA5 MAP3K7 MAP3K4 MAPK3 MAP3K1 DUSP26 NF1 FOXO3 RAP1GAP2 HSF1 DUSP23 BCL2 LAMTOR2 ARAF DUSP18 SOS1 MAPK11 PRKCA ARRB2 RASA1 DUSP8 TRAF2 WNK1 BRAF ELK4 MKNK1 DUSP29 RAP1GAP RAF1 SPAG9 MEF2A BAD JUN DAXX OSM ATF2 IRAK1 MAP3K2 DUSP21 MAP4K2 MAPK12 PRKACA MAP4K4 DUSP7 DUSP16 MAPK8 DUSP19 DUSP15 BCL2L11 MKNK2 MAP2K3 DUSP5 DUSP3 DUSP6 TCF7 PLA2G4A MAP4K1 MAP2K5 KSR1 DUSP10 SOS2 NFKB1 MAP3K8 STAT2 PAX6 RASGRF1 TSC1 FLNA MAP2K4 TRAF6 PXN CDC42SE1 ATF1 PAK5 MAPK8IP3 TP53 RPS6KA3 NR4A1 TSC2 HRAS MAP2K1
Column: 42003_2020_1552_MOESM7_ESM.xlsx-Mutation_Drug_Sensitive_Assoc-HugoSymbol; 42003_2020_1552_MOESM7_ESM.xlsx-Mutations_Gene_Drug_Response-HugoSymbol
Caption: positive correlation between CRISPR-derived gene dependency scores and self-mRNA levels (Fig. 5b; Supplementary File **4**)  Supplementary Data 4

Genes (39): DUSP2 SHC1 PPP1CA MAPK11 PAX6 BRAF WNK1 MAP2K1 RAF1 MAP2K5 MKNK1 DUSP14 DUSP18 STAT1 DUSP3 NOX1 DUSP7 LAMTOR2 MAPKAPK3 ELK1 TAOK1 NF1 PXN MAPK14 MAPK9 CREB1 TIAM1 MAP2K2 KRAS CDC42SE1 MAP2K7 PAK5 RASGRF2 HSF1 KSR1 FOXO3 RPS6KA5 MAP2K6 MAPK1
Column: 42003_2020_1552_MOESM7_ESM.xlsx-Mutation_Drug_Sensitive_Genes-HugoSymbol
Caption: positive correlation between CRISPR-derived gene dependency scores and self-mRNA levels (Fig. 5b; Supplementary File **4**)  Supplementary Data 4

Genes (36): DDIT3 PLA2G4A MAPK13 RASGRF1 MAPK12 DUSP22 IRAK1 BCL2 MEF2A OSM DUSP1 MAPK3 MAPK8 HRAS YWHAB MAP2K4 FOS GRB2 FLNA MAP3K3 BAD SOS2 DUSP21 MAPK10 MAP3K1 SH3RF1 PAK1 MAPK7 MAP3K8 MAP3K7 MYC MAP3K2 TCF7 RAP1GAP2 MAPK8IP1 ATF2
Column: 42003_2020_1552_MOESM7_ESM.xlsx-Mutation_Drug_Resistance_Genes-HugoSymbol
Caption: positive correlation between CRISPR-derived gene dependency scores and self-mRNA levels (Fig. 5b; Supplementary File **4**)  Supplementary Data 4

Genes (135): TAOK1 MAPK14 MAP3K6 FLNA PRKCA JUND DUSP26 ARRB1 MAPK11 MAPK8IP3 TSC1 BAD FOXO3 NRAS NR4A1 MAPK1 DUSP2 MAPK9 DUSP3 MAPK8 MAPK7 TRAF6 NFKB1 SOS2 MAPKAPK2 BCAR1 MKNK1 DUSP7 MAPK10 NOX1 PXN PAK1 FOS MAP3K11 SPAG9 MAP2K7 MAP3K7 MAPK13 PTPN11 RPS6KA3 MYC YWHAB RPS6KA5 TP53 LAMTOR3 PAK5 NF1 MAP3K4 TIAM1 MAPKAPK3 DUSP21 DUSP4 MAP3K1 RAP1GAP2 DUSP10 HSF1 KRAS MAP2K1 DUSP23 DUSP15 SOS1 DAXX RAF1 CREB1 TIAM2 BRAF DUSP18 MAPK8IP1 CDC42SE1 RAP1GAP RAC1 MAPK12 TAOK2 MAP2K5 MAP3K8 TRAF2 MAP4K3 KSR1 DUSP22 MAP3K5 DUSP19 PPP1CA MEF2A DDIT3 MAP2K3 RASA1 WNK1 STAT1 TCF7 DUSP5 OSM MKNK2 RASGRF1 ELK1 LAMTOR2 MAP4K2 JUN DUSP29 BCL2L11 DUSP9 PRKACA DUSP8 GRB2 DUSP16 PTK2 MAP2K4 PLA2G4A DUSP14 IRAK1 MAP2K6 MAP2K2 MAP3K3 CRK STAT2 SH3RF1 TSC2 ARRB2 MAP3K2 ARAF DUSP1 BCL2 ATF2 ELK4 MAPK3 SHC1 PAX6 RPS6KA2 ATF1 MAP4K4 HRAS MAP3K10 RASGRF2 MAPKAP1 DUSP6 MAP4K1
Column: 42003_2020_1552_MOESM6_ESM.xlsx-Dependency_of_MAPK_Genes-HugoSymbol
Caption: on having functional ERK1/2 pathway genes than they are dependent on having functional ERK5, p**3**  Supplementary Data 3

Paper: PMC7782843
